Paper: PMC12074939
Source: Rummagene, which extracts columns of genes from supplementary tables. Genes are given as human symbols even where the study used another organism, and not in the table's order.

Column: Table_1.xlsx-lasso-supplemental_data_5
Genes (9): ABCB1 ADGRG6 HAND2 OAS2 RAPGEF4 TMEM106A TP53INP1 TRPC6 XAF1
